Paper: PMC11109004
Source: Rummagene, which extracts columns of genes from supplementary tables. Genes are given as human symbols even where the study used another organism, and not in the table's order.

Column: mmc3.xlsx-FigS7-Unnamed_1
Genes (10): VTA1 ACO1 DNAJC19 MRPL1 MYG1 MRPL13 UQCRQ HSPE1 MRPS9 TRIAP1

Column: mmc3.xlsx-FigS7-Unnamed_5
Genes (89): AQP9 COX14 MRPL20 ABCC4 ISCA1 MRPL35 PET117 SLC1A2 MRPL10 MTO1 CD5 RPS6KA5 MYG1 MRPL49 SCO1 EHD3 MRPS12 MIX23 MRPL40 MRPL3 OGDH MRPL11 TOMM20 MRPL22 NENF MST1 ATPAF2 VTA1 MRPL50 COA1 TIMM17A PHB2 SDHC MRPL1 DNAJC19 PET100 MRPL19 RIMS2 MRPL32 MRPL15 PDSS1 TRPV2 FMC1 ATPAF1 MRPL37 MRPL33 UQCRQ SLC12A2 MRPL51 ADH6 COA4 CHCHD4 MRPL36 HSPD1 COX17 ACO1 MRPL44 UQCRH ABCE1 PHB1 PMPCA CMC2 DPH2 NFU1 UQCRC2 NCKAP1L MRPL17 EARS2 PAM16 MRPL42 AGTPBP1 MRPL9 MRPL13 MSS51 COX10 IBA57 MRPL12 TAMM41 MRPS9 MRPS5 UQCC1 MRPL4 MRPS35 NAT2 SDHD CLCN4 MRPL27 MRPS28 COQ6
